Source: Rummagene, which extracts columns of genes from supplementary tables. Genes are given as human symbols even where the study used another organism, and not in the table's order.

Genes (17): AHNAK AHRR ARSG ASAP1 CHST11 IGF2R IQGAP3 ITGAE NIBAN2 PLEC PRKCB SELENON SH3PXD2A SLC37A2 SRGAP1 TIPE3 TRIO
Column: main.nxml--Gene
Caption: 5hmC and 5mC data from BAL cells revealed 1667 total 5mC + 5hmC DMPs (**Table 2**)  Summary of the top 10 significant smoking-associated DMPs of total 5mC + 5hmC (BS), true 5mC (oxBS), and 5hmCSEPN1ASAP1TNFAIP8L3AHRRFAM129BIQGAP3SRGAP1SH3PXD2ACHST11SLC37A2ITGAEIGF2RPLEC1AHNAKTRIOPRKCBARSG

Genes (862): A2M AACS AADACL3 ABCA1 ABCC1 ABCG1 ABHD6 ABR ACACA ACAD10 ACAT1 ACKR3 ACSL1 ACSM1 ACSM6 ACTN1 ADAM12 ADAMTS15 ADAP1 ADORA2B ADORA3 ADPRH AFAP1L1 AFF1 AGO2 AGPAT3 AGPAT4 AHCYL1 AHNAK AHRR AIM2 AK5 AKAP12 AKAP13 AKNA AKT1 AMIGO2 AMOTL1 ANAPC15 ANGPT2 ANGPT4 ANKFY1 ANKMY2 ANKRD11 ANKRD28 ANKRD40CL ANKRD44 ANKRD55 ANKS1A ANO10 ANO2 ANO6 ANPEP ANTKMT ANXA4 AOAH AOC3 AP1B1 APBB2 APLP2 APOL4 APP ARHGAP10 ARHGAP18 ARHGAP22 ARHGAP45 ARHGEF7 ARID3A ARID5B ARL15 ARMH3 ARSB ARSG ASAP1 ASPH ATG10 ATG13 ATG7 ATN1 ATOH8 ATP10A ATP10D ATP2B4 ATP6V0D2 ATXN1 BABAM2 BAHD1 BAIAP2 BANP BCAR3 BCAS3 BCAT1 BIN1 BLM BLNK BLVRA BMF BRD1 BRF1 BSG BTBD19 C2CD3 C6orf136 C6orf47 C8A CAB39 CABLES1 CACNA1C CACNA2D4 CAMK2B CAMTA2 CAPN8 CASR CBY3 CCDC149 CCDC57 CCDC6 CCDC88B CCL22 CCL24 CCR1 CCSER2 CD247 CD274 CD5L CD82 CD84 CD86 CDC16 CDC25B CDCP1 CDK2AP1 CDK5RAP2 CEP85L CES4A CFDP1 CHAF1A CHLSN CHN2 CHRNA3 CHST11 CHST15 CHSY1 CLCN1 CLCN7 CLDN15 CLEC16A CLIC6 CLMN CLSTN1 CMIP CMKLR1 CMSS1 COG2 COL14A1 COL15A1 COL23A1 COPS4 COQ2 CORO1A CORO1B CORO2A COX10 COX7A1 CPLANE1 CREB1 CREM CRIM1 CRTC3 CRY2 CS CSF1 CSF1R CSGALNACT1 CSGALNACT2 CSRP1 CTIF CTNNBL1 CTNND1 CTSB CTSC CTSH CTTNBP2 CUL4A CUX1 CXXC1 CXXC5 CYP1B1 CYP27A1 CYP2D7 CYP3A43 CYTH3 CYTH4 DAAM1 DAB1 DAB2 DAPK1 DCAF5 DCPS DCUN1D3 DDR2 DENND3 DENND4A DGCR2 DGKZ DHRS12 DHRS3 DHRS9 DHX16 DIS3L2 DLC1 DLG2 DLGAP1 DLST DMTN DNAH7 DNAJC1 DNMT3A DOCK10 DOCK2 DOCK4 DOCK5 DOK2 DOT1L DPP9 DQX1 DSE DSTYK DTNA DTNBP1 DUSP6 DYM DZIP1L ECM1 EEF2 EEFSEC EEPD1 EGF EHD1 EHD4 EHF EHMT1 EIF4E2 ELL ELMO1 ELOVL7 ENDOD1 ENO1 ENPP2 EPS15L1 EPS8 EPSTI1 ERC1 ERGIC1 ESYT2 ETFBKMT ETV6 EXD2 EXOC2 EXOC6B EXOG EXTL3 F2RL2 FAM178B FAM20C FAM53B FARP1 FBN1 FBXO15 FBXO31 FER FGD4 FGF7 FGR FHAD1 FHIT FHL3 FILIP1L FLT1 FNDC3B FOLR3 FOXK2 FOXP1 FRMD4A FURIN GABARAPL2 GALNT2 GARNL3 GARRE1 GAS7 GASK1B GATAD2A GBE1 GEN1 GFOD1 GGH GIPC1 GLO1 GLTPD2 GMDS GNA12 GNA14 GNAI2 GNG7 GNL3 GNS GOLPH3 GP6 GPA33 GPATCH2 GPR183 GPR21 GPR68 GRID2 GRINA GRK6 GSG1 GSN GSTA3 GSTO2 GTF2I GUSB H6PD HCFC1R1 HDAC4 HDAC5 HDAC9 HECW2 HELZ HHLA1 HIC1 HINT2 HIVEP3 HLCS HM13 HMGCS2 HMGXB3 HOPX HPCAL1 HPS1 HSBP1L1 HSD17B12 HTRA4 ICOS IFFO1 IFNAR2 IKZF1 IL10 IL15 IL17RA IL1B IL1R2 IL32 IL6R INHBA INPP5A INPP5F INSC INSYN2A INSYN2B INTS9 IQCN IQGAP2 IQGAP3 IQSEC3 IRF2 ITGAE ITGAL ITGB2 ITGB8 ITPK1 ITPR2 ITPRIP ITSN1 IWS1 JAK1 JMJD1C KALRN KCNA3 KCNE3 KCNMA1 KCNQ1 KCTD11 KCTD2 KCTD7 KDM2B KIAA0513 KIAA0930 KIF13B KLF2 KLHL29 KRI1 KSR1 LAMA3 LAMB1 LARP1 LARS2 LASP1 LAX1 LCMT1 LCP1 LEKR1 LGI2 LHFPL2 LIMA1 LIMD1 LIMK1 LIMS1 LIPC LMF1 LMNA LPAR3 LPIN1 LPIN2 LPXN LRBA LRCH1 LRP5 LSAMP LSP1 LTA LTBR LYN LYPD4 MACROH2A1 MAD1L1 MADD MAMDC2 MAML1 MAN1B1 MAP2K4 MAP3K5 MAPKAPK3 MARF1 MB21D2 MBNL2 MBP MCC MCEMP1 MCTP1 MCUB MDN1 ME1 MED12L MED15 MED25 MED8 MEF2D MEGF11 MEGF9 METRNL METTL1 METTL16 METTL9 MFAP5 MGAT4A MGLL MICAL2 MICALL1 MICU1 MINDY1 MINK1 MITF MIX23 MKNK1 MLLT3 MME MPIG6B MPPE1 MPRIP MPZL2 MROH1 MRPS15 MRTFA MS4A14 MSI2 MTF1 MTHFD1L MTMR11 MTR MVB12B MX1 MYB MYBPC1 MYO1B MYO1C MYO7B MYO9B MYOM1 NCOR2 NDRG1 NDUFA12 NECAP2 NEDD9 NEK1 NEK6 NFATC1 NFIA NFIC NFYC NIBAN2 NINJ2 NISCH NKD1 NME3 NOD1 NOLC1 NOPCHAP1 NOS1AP NOTCH1 NRG3 NRP1 NRP2 NSD3 NTM NTRK3 NUCB2 NUDT5 NUP210 NUTF2 OCIAD2 OGFOD3 OLFM4 OPRM1 OSBPL3 OTOF PACS1 PACS2 PACSIN2 PAK1 PALLD PAN3 PAQR5 PARP8 PARP9 PBRM1 PBX1 PBX4 PCID2 PCIF1 PCNX1 PDCD11 PDLIM2 PDLIM7 PELP1 PEX14 PFDN1 PGGHG PHACTR2 PHACTR4 PHLDB1 PIEZO1 PIGR PIGU PIK3C2B PIK3CD PILRB PIP5K1B PIPOX PITPNA PITPNC1 PITPNM2 PKD2L1 PLA1A PLAAT3 PLAT PLBD1 PLBD2 PLCL2 PLD3 PLEC PLEKHO1 PLPP1 PLPP3 PLSCR4 PMFBP1 PNKD POC1A POC1B POR PPARD PPCDC PPIL6 PPP1R3B PPP6R3 PPT1 PREX1 PRKAG2 PRKAR1B PRKCA PRKCE PRKCH PRKCZ PRPF6 PRRT2 PRSS41 PSRC1 PSTPIP2 PTGFRN PTGS1 PTPRC PTPRE PTPRN2 PXDC1 RAB2A RAB31 RAD51B RAD52 RAI1 RALGDS RAP1GAP2 RAPGEF1 RARA RASGEF1B RASSF3 RASSF5 RBBP5 RBMS2 RCAN2 RCBTB2 RCC2 RDH10 RETREG1 RFTN1 RGCC RGS6 RGS8 RHBDF2 RHOU RIN2 RIN3 RIPOR2 RNASET2 RNF103-CHMP3 RNF11 RNF130 RNF216 RNH1 RNLS RPS9 RPTOR RRBP1 RSAD2 RSBN1L RSPRY1 RUBCNL RUNX2 RYBP S100A3 SARDH SBNO2 SCD SCN7A SCN8A SCNN1A SCYL3 SDF4 SEC62 SEL1L3 SELENON SEMA4D SEMA6A SEMA6B SENP7 SERINC5 SERPINB6 SERPINF2 SERPING1 SETD3 SFMBT2 SFSWAP SFT2D3 SH2B3 SH2D3C SH3BP5 SH3GL1 SH3PXD2A SH3PXD2B SH3TC1 SHB SHKBP1 SHQ1 SIGLEC16 SIK3 SIL1 SIPA1L2 SIPA1L3 SIRPA SKI SLC12A6 SLC16A5 SLC17A9 SLC19A3 SLC23A2 SLC25A12 SLC25A18 SLC25A45 SLC27A1 SLC29A3 SLC2A9 SLC37A2 SLC5A6 SLC66A1 SLC67A1 SLC8B1 SLC9A1 SLC9C2 SLCO3A1 SLX4 SMG6 SMIM3 SMURF1 SMYD3 SND1 SNX10 SNX22 SNX29 SOD1 SORCS2 SORL1 SOS1 SP110 SP140 SPATA13 SPI1 SPOCD1 SPRED2 SQOR SRC SRGAP1 SRSF11 SSH1 SSUH2 ST3GAL3 ST3GAL5 ST7 STARD13 STARD7 STIM2 STIMATE-MUSTN1 STK24 STON1-GTF2A1L STX1B SUFU SULF2 SUSD4 SWAP70 SYNGAP1 SYNJ2 SYS1 SYTL3 TACSTD2 TADA2B TAF5L TAGAP TAP1 TBC1D1 TBC1D14 TBC1D4 TBC1D5 TBC1D8 TBX6 TCAIM TCF4 TCF7L2 TCTN1 TDO2 TEC TECPR1 TENM4 TEX2 TEX264 TG TGFBR1 TGFBRAP1 THAP12 TIPE3 TK2 TMEM209 TMEM218 TMEM43 TMEM51 TMEM91 TMEM94 TMIGD3 TNFAIP8 TNFRSF11A TNFRSF1B TNFSF10 TNIP1 TNS1 TNS3 TOP1MT TOP6BL TPCN2 TRAF3IP2 TRAF6 TRAK1 TRAP1 TRAPPC9 TRIM21 TRIM35 TRIO TSPAN14 TSPAN15 TTC12 TTC7A TTN TTYH3 TUBGCP2 TUBGCP6 TWF2 TXNDC11 TXNRD3 TYK2 TYW1B UBAC2 UPP1 USP3 USP30 UTRN UVRAG VAC14 VANGL1 VAPB VMP1 VPS25 VRK2 VWF WASF2 WBP1L WDR1 WDR25 WDR33 WFDC10B WFDC13 WIPI2 WWOX XPC XRCC3 ZBTB10 ZBTB20 ZBTB38 ZBTB43 ZC3H12A ZC3H4 ZC3HC1 ZCCHC14 ZDHHC14 ZDHHC24 ZEB2 ZFHX3 ZFR ZFYVE26 ZHX2 ZMIZ1 ZNF276 ZNF366 ZNF385A ZNF618 ZNF746 ZSCAN25
Column: mmc15.xlsx-S2_DMPs_BS-Gene
Caption: Supplementary material 2

Genes (872): A2M AACS AADACL3 ABCG1 ABHD12 ABHD15 ABHD2 ABHD6 ABI2 ABR ACACA ACAD11 ACAT1 ACSL1 ACSM6 ACSS3 ACTN4 ACVRL1 ADAM12 ADAMTS15 ADAP1 ADCY9 ADGRE1 ADGRL4 ADORA2B ADORA3 ADPRH ADTRP AFAP1L1 AFF1 AGO2 AHCYL1 AHDC1 AHNAK AHRR AK5 AK9 AKAP13 AKT1 AKT3 ALDH1A2 ALK ALOX5AP AMFR AMOTL1 ANAPC15 ANGPT2 ANGPT4 ANGPTL6 ANK1 ANKFY1 ANKRD11 ANKRD27 ANKRD28 ANKRD55 ANO10 ANO6 ANPEP ANTKMT AOAH AOC2 AOC3 APOC4 APOL4 APP ARHGAP22 ARHGAP26 ARHGDIA ARID1B ARID3A ARL15 ARMC9 ARMH3 ARPC4-TTLL3 ARRB2 ARSB ARSG ASAP1 ASB2 ASPH ASXL2 ATAD3B ATG10 ATN1 ATOH8 ATP10D ATP11A ATXN1 B4GALT2 BABAM2 BAHD1 BAIAP2 BANP BASP1 BCAS3 BCL2L1 BCL9L BIN1 BLCAP BRD1 BRF1 BSG BTBD19 C10orf105 C11orf24 C1orf54 C2CD2 C6orf132 C8A C8B CAB39 CAB39L CABLES1 CACNA2D4 CALHM1 CAMK2B CAMK4 CAMTA1 CAMTA2 CARD10 CASR CBFA2T3 CBY3 CCDC149 CCDC40 CCDC57 CCDC6 CCDC88B CCL24 CCR1 CCSER2 CD1C CD2 CD226 CD247 CD300LB CD82 CD84 CD86 CDA CDCP1 CDH23 CDK5RAP2 CDKN1A CEP131 CEP44 CEP85 CES4A CFDP1 CHAF1A CHCHD6 CHCT1 CHD6 CHD9 CHLSN CHRNA3 CHST11 CHST15 CISH CLCN6 CLCN7 CLDN15 CLEC16A CLEC4C CLIC6 CLMP CLN8 CMIP CMKLR1 CMSS1 COG2 COL15A1 COL16A1 COL23A1 COL7A1 COL8A2 CORO1A CORO1B CORO2A COX10 CPA1 CREB3L4 CRIM1 CRY2 CSF1 CSF1R CSGALNACT2 CSK CSNK1G2 CSPG5 CSRP1 CTIF CTNNBL1 CTNND1 CTNS CTSB CTSH CTSZ CTTNBP2 CUX1 CXXC1 CXXC5 CYFIP1 CYGB CYP1B1 CYP3A43 CYREN CYTH3 CYTH4 DAAM1 DAB1 DAB2 DAGLA DAGLB DAPK1 DAXX DCBLD1 DCP1A DCPS DDB2 DDX59 DELE1 DENND3 DEPP1 DGCR2 DGKG DGKZ DHCR24 DHRS3 DHRS9 DIS3L2 DLGAP1 DMTN DMWD DNM2 DNMT3A DOCK10 DOCK4 DOK2 DOT1L DPP6 DPP9 DPYSL2 DQX1 DRGX DSTYK DTNA DTNBP1 DTYMK DUSP6 EARS2 ECM1 EEFSEC EEPD1 EGF EHD1 EHD4 EHF EIF4E2 EIF4G1 ELMO1 ELMO2 ELOVL7 ENDOD1 ENO1 ENPP2 ENTPD1 ENTPD8 EPB41L3 ERC1 ERGIC1 ERICH1 ESRRA ETV6 EXOC6B EXTL3 F11R FAAH FAM149B1 FAM178B FAM193A FAM193B FAM20C FAM53B FANCE FAR2 FARP1 FBXL14 FBXO15 FBXO31 FBXO32 FCER2 FCRLB FGD4 FGD5 FGR FHIT FHL3 FIG4 FNBP1 FNDC3B FOS FOXK2 FOXN3 FOXP1 FPR3 FRMD4A FURIN GALNT2 GAS7 GATAD2A GDPD4 GEN1 GFAP GFOD1 GGH GIPC1 GJB6 GLB1 GMDS GNA11 GNA12 GNA14 GNAI2 GNG7 GOLIM4 GOLM2 GPR183 GPR21 GPR68 GPSM1 GRHL1 GRID2 GSE1 GSG1 GSN GTF2IRD1 GUSB HCAR3 HCFC1R1 HDAC4 HDAC5 HDAC9 HDLBP HELZ HEXIM2 HIVEP3 HLA-F HM13 HMGCL HMGXB3 HPCAL1 HPS1 HPSE2 HSBP1L1 HTRA1 HTT IFFO1 IFNAR2 IFT140 IGHMBP2 IGSF6 IL17RA IL1B IL4I1 INA INHBA INPP4A INPP5A INPP5D INPP5F INSYN2A INTS9 IPCEF1 IQCN IQGAP2 IQGAP3 IQSEC1 IQSEC3 ITGA5 ITGAE ITGAL ITGB5 ITGB8 ITPK1 ITPR2 ITPRIP ITSN1 JAK1 JARID2 JAZF1 KALRN KAZALD1 KCMF1 KCNA3 KCNMA1 KCTD7 KDM2B KIAA0513 KIAA0825 KIAA0930 KIF13B KIF1C KIFC3 KLF13 KLF4 KLHL29 LAMA5 LARP1 LAX1 LETM2 LHFPL2 LIMA1 LIMD1 LIMK1 LIMS1 LIPC LMF1 LMNB2 LOXL1 LPAR3 LPIN1 LPIN2 LPXN LRBA LRP5 LRRFIP1 LSAMP LSP1 LTA LTBR LY86 LYN LYPD4 MACROH2A1 MAD1L1 MAMDC2 MAML1 MAML3 MAN2A2 MANBA MAP2K4 MAP4K4 MAPK8IP3 MAPKAPK2 MAPKAPK3 MARCHF10 MARF1 MBP MCPH1 MED15 MED26 MEF2A MEGF9 METRNL METTL1 METTL16 METTL9 MGLL MICAL2 MICALL1 MICU1 MIX23 MLLT3 MME MOB3A MPIG6B MPPE1 MPRIP MRAS MROH1 MRPS15 MRPS7 MRTFA MS4A3 MSI2 MSR1 MSRA MTF1 MTMR11 MUC1 MVB12B MVK MXD1 MYB MYO10 MYO1A MYO1B MYO1C MYO9B MYOM1 NAB1 NAGLU NCK2 NCOR2 NDRG1 NDRG2 NDUFA12 NECTIN4 NEDD9 NEK6 NFATC1 NFIA NFIC NFYC NIBAN2 NIN NINJ2 NISCH NKD1 NME3 NOTCH1 NPC2 NRP1 NRP2 NRROS NRXN2 NSD3 NTRK3 NUCB2 NUDT5 NUP210 NUTF2 NWD1 OGFOD3 OLFM4 OSBPL9 P2RX4 P4HA3 PACS1 PACS2 PACSIN2 PADI1 PAK1 PALLD PAQR5 PARP1 PARP16 PARVB PBRM1 PBX1 PBX4 PCCA PCID2 PCIF1 PCMTD1 PCSK7 PDCD11 PDE4B PDE8B PDLIM2 PDLIM4 PDLIM7 PDXK PEPD PFKFB2 PGGHG PHF11 PHLDB1 PIEZO1 PIGR PIGU PIK3CD PIK3R5 PIP5K1B PITPNC1 PITPNM2 PJA2 PLA2G15 PLBD1 PLBD2 PLEC PLEKHG3 PLEKHO1 PLIN2 PLPP1 PLSCR4 PNKD POC1A POU2F2 PPARD PPFIA1 PPIL6 PPP6R2 PREB PREX1 PRF1 PRKAG2 PRKCB PRKCE PRKCH PRKCQ PRPF6 PRPF8 PRR5L PSRC1 PSTPIP2 PTGFRN PTGS1 PTK2B PTPRCAP PTPRE PTPRN2 PXDC1 PYCARD RAB31 RAB7A RAC2 RAD51B RAD54L2 RAI1 RALB RAP1GAP2 RAPGEF1 RASA3 RASGEF1C RBM19 RBSN RCAN1 RCBTB2 RCC2 RDH10 RET RFTN1 RFX8 RGCC RGL1 RGS12 RGS3 RHOH RIN2 RIN3 RNF103-CHMP3 RNF130 RNF166 RNF216 RNH1 RNLS RORA RPL31 RPS9 RPTOR RRBP1 RSRC1 RUBCNL RUNX1 RUNX2 RXRA RYBP S100A2 S100A3 S100A5 S100A9 SAMD12 SAMD4A SBNO2 SCAP SCN7A SDF4 SEL1L3 SELENON SELL SEMA4D SEMA6A SEMA6B SENP7 SERINC5 SERPINE1 SERPINF2 SERTM1 SETBP1 SFSWAP SFT2D3 SGK1 SGTA SH2D3C SH2D6 SH3BP4 SH3BP5 SH3GL1 SH3PXD2A SH3PXD2B SH3RF3 SH3TC1 SHKBP1 SIAH3 SIK3 SIL1 SIPA1L2 SKI SLC11A2 SLC12A6 SLC19A3 SLC1A4 SLC22A25 SLC23A2 SLC25A12 SLC25A37 SLC25A45 SLC27A1 SLC29A3 SLC35H1 SLC37A2 SLC38A12 SLC43A2 SLC47A1 SLC48A1 SLC4A8 SLC5A6 SLC66A1 SLC7A14 SLC8B1 SLC9A1 SLCO3A1 SMARCA4 SMG6 SMIM3 SNAI3 SNX29 SORCS2 SORL1 SP140 SPATA13 SPEN SPI1 SPIRE2 SPRED2 SQOR SRC SRGAP1 SRGAP2 SSBP2 SSBP3 SSH1 ST14 ST3GAL3 ST3GAL5 STARD13 STIP1 STK24 STK32C STRA8 STX1B STX5 SUCO SUFU SULF2 SUSD4 SYNGAP1 SYNJ2 SYS1 SYT6 SYTL3 TACSTD2 TADA2B TBC1D1 TBC1D14 TBC1D31 TBC1D4 TBC1D5 TBC1D8 TBCD TCAIM TCEA3 TCF7L2 TCTN1 TEC TECPR1 TENM4 TENT2 TET3 TEX2 TG TGFBR1 THAP12 THAP4 THSD7A TIMP2 TIPE1 TIPE3 TK2 TM4SF19 TMC1 TMC5 TMEM131 TMEM131L TMEM273 TMEM43 TMEM51 TMEM91 TMIGD3 TNF TNFAIP8 TNFRSF10B TNFRSF11A TNFRSF1B TNFRSF8 TNFSF10 TNIP1 TNS1 TNS3 TOLLIP TOP1MT TOP6BL TPCN2 TPD52L2 TRAF3IP2 TRAK1 TRAP1 TRAPPC2L TRAPPC9 TRIB1 TRIM21 TRIM39 TSPAN14 TSPAN15 TTC7A TTI1 TTLL12 TTLL3 TTLL5 TTYH3 TUBGCP2 TXLNB TXNRD3 TYK2 TYW1B UAP1 UBAC2 UBE2F UBE2J2 UMODL1 UNC93B1 UPP1 USP30 USP31 UVRAG VAC14 VASH2 VDR VWF WASF2 WBP1L WDR25 WFDC10B WFDC13 WIPI2 XPC XRRA1 XYLT1 YJU2B YLPM1 ZBTB48 ZBTB7A ZC3H4 ZC3H8 ZC3HC1 ZCCHC14 ZDHHC24 ZDHHC7 ZFAND2A ZFHX3 ZHX2 ZMIZ1 ZNF276 ZNF300 ZNF365 ZNF366 ZNF668 ZNF746 ZNF789 ZSWIM7
Column: mmc15.xlsx-S3_DMPs_5mC-Gene; mmc15.xlsx-S3_DMPs_5mC-Gene_1
Caption: Supplementary material 2

Genes (45): AHNAK ARHGAP10 ARSG ASH2L BFSP1 BRD3 CAPG CCDC182 CCL24 CDA CDH23 CDH26 COL23A1 CTIF CTTNBP2 DCAF5 DTYMK FOXK1 GCNT2 GPA33 GPSM1 HK3 IGF2R IKZF1 LARS2 MICAL2 NOTCH1 PLEC PLEKHO1 PRKCB SCAF8 SERINC5 SH3RF1 SLC51A SNAI1 SRGAP2 SULF2 TRERF1 TRIO XYLT1 ZBTB22 ZBTB38 ZDHHC7 ZMIZ1 ZNF416
Column: mmc15.xlsx-S4_DMPs_5hmC-Gene
Caption: Supplementary material 2

Genes (48): ABCC1 ABHD6 ADAM12 ARSG BANP CCDC149 CHST11 CMIP CSRP1 CTIF CYTH4 DAPK1 DGCR2 DLGAP1 ERGIC1 ETV6 EXOC6B FILIP1L FOXP1 GSN IL17RA ITSN1 KLHL29 LIPC MED15 MVB12B MYB NCOR2 NIBAN2 NUTF2 RAB31 RFTN1 RPTOR SH3GL1 SH3TC1 SLC37A2 SMG6 SNX29 SRGAP1 ST3GAL3 TMEM91 TNS1 TUBGCP2 USP30 VWF ZC3H12A ZC3H4 ZC3HC1
Column: mmc15.xlsx-S5_DMRs_BS-Gene_start
Caption: Supplementary material 2

Genes (47): ABCC1 ABHD6 ADAM12 ARSG BANP CCDC149 CHST11 CMIP CSRP1 CTIF CYTH4 DAPK1 DGCR2 DLGAP1 ERGIC1 ETV6 EXOC6B FOXP1 GSN IL17RA ITSN1 KLHL29 MED15 MVB12B MYB NCOR2 NIBAN2 NUTF2 RAB31 RFTN1 RPTOR SH3GL1 SH3TC1 SLC37A2 SMG6 SNX29 SRGAP1 ST3GAL3 TMEM91 TNS1 TTC23 TUBGCP2 USP30 VWF ZC3H12A ZC3H4 ZC3HC1
Column: mmc15.xlsx-S5_DMRs_BS-Gene_end
Caption: Supplementary material 2

Genes (60): A2M ABHD6 AKT1 ARPC4-TTLL3 ARSG BANP BCAS3 C11orf24 CAB39 CCDC149 CCR1 CHST11 CLCN7 CMIP CSF1R CSRP1 CTNND1 CTSB CYTH4 DAPK1 DGCR2 DLGAP1 ERGIC1 ETV6 EXOC6B FGD4 IL17RA INPP5A IQSEC3 ITSN1 KIFC3 KLHL29 LIPC MED15 MVB12B MYB MYO1C NCOR2 NIBAN2 NINJ2 NUTF2 PNKD RAB31 RFTN1 RPTOR SH3GL1 SH3TC1 SLC37A2 SNX29 SORL1 ST3GAL3 TECPR1 TMEM91 TNS1 TOP1MT TUBGCP2 TXNRD3 VWF ZC3H4 ZNF365
Column: mmc15.xlsx-S6_DMRs_5mC-Gene_start
Caption: Supplementary material 2

Genes (59): A2M ABHD6 AKT1 ARSG BANP BCAS3 C11orf24 CAB39 CCDC149 CCR1 CHST11 CLCN7 CMIP CSF1R CSRP1 CTNND1 CTSB CYTH4 DAPK1 DGCR2 DLGAP1 ERGIC1 ETV6 EXOC6B FGD4 IL17RA INPP5A IQSEC3 ITSN1 KIFC3 KLHL29 MED15 MVB12B MYB MYO1C NCOR2 NIBAN2 NINJ2 NUTF2 PNKD RAB31 RFTN1 RPTOR SH3GL1 SH3TC1 SLC37A2 SNX29 SORL1 ST3GAL3 TECPR1 TMEM91 TNS1 TOP1MT TTLL3 TUBGCP2 TXNRD3 VWF ZC3H4 ZNF365
Column: mmc15.xlsx-S6_DMRs_5mC-Gene_end
Caption: Supplementary material 2

Genes (17): AHRR CACNB4 CCDC92 CXXC5 CYP2D7 ETNPPL FARP1 FIBCD1 GABBR1 KIF13A KRT74 LRFN3 NFYA NTM PIK3R2 TM7SF3 ZNF146
Column: mmc15.xlsx-S7_DVPs_BS-Gene
Caption: Supplementary material 2

Genes (10): CYP2D7 DMTF1 FHAD1 IFNLR1 NFYA NR1D2 NTM PIK3R2 RALBP1 ZBED5
Column: mmc15.xlsx-S8_DVPs_5mC-Gene
Caption: Supplementary material 2

Genes (498): A2M AASS ABCA1 ABCB1 ABCB6 ACKR3 ACOD1 ACSM1 ACSM3 ACSM4 ACSS3 ADAMTS15 ADGB ADGRE1 ADH1C ADORA2A ADORA2B AGR2 AHRR AK8 ALDH18A1 ALOX15 ALPL ANG ANGPT2 ANGPTL1 ANKH ANKRD29 ANTXR1 ANXA3 ANXA6 AOC3 APBB1 APOL1 AR ARAP3 ARHGAP24 ARHGAP39 ARID5B ARL14EPL ARMC3 ARRDC4 ASGR2 ASIC3 ATP6V0D2 ATP9A AUNIP AURKC AZU1 BANK1 BEX2 BEX5 BLK BPIFA1 BTLA BTNL8 C1orf21 C3 C4A C4B C8B CA2 CABCOCO1 CADPS2 CALCR CALHM1 CAMK4 CAMP CAPN11 CARMIL1 CAVIN2 CCL19 CCL20 CCL3 CCL4 CD163L1 CD1A CD1B CD1C CD1E CD2 CD207 CD244 CD247 CD27 CD3D CD3E CD3G CD69 CD7 CD72 CD79A CD8A CD8B CDA CEACAM4 CELSR1 CFAP119 CFAP141 CFAP144 CFAP161 CFAP276 CFAP53 CFB CFH CHI3L2 CHKA CHST10 CIMAP1C CKB CLEC10A CLEC9A CLGN CLIC5 CLIC6 CLU CLVS1 CLXN COL14A1 COL1A1 COL23A1 COXFA4L2 CSF1 CSPG4 CST6 CXADR CXCL1 CXCL11 CXCL17 CXCL6 CXCL9 CXCR1 CXCR3 CYGB CYP1B1 CYP2F1 CYP3A7 CYTL1 DCDC2 DCLK2 DGAT2 DLEC1 DNASE1L3 DNASE2B DPP4 DRD5 DTNA EEPD1 EFEMP1 EGR1 EGR3 ELANE ELF3 ELOVL7 EMP1 ENPP2 ENPP3 ENPP5 EOMES EPB41L5 EPHB2 ESPN FAM156B FAM20C FAM3B FAM81B FANCE FBN1 FBN2 FBXO15 FCER1A FCER2 FCGBP FCGR2B FCN1 FCRLB FFAR2 FGF10 FKBP11 FLOT1 FLT1 FOXP3 FXYD2 FXYD3 G0S2 GABRA4 GABRE GATM GBP7 GCSAM GDF15 GFI1 GLT1D1 GNA14 GNG11 GNLY GPC1 GPRC5B GRAP2 GRIN2A GSG1L GZMH GZMK HES1 HES2 HLF HMCN1 HOMER3 HOPX HOXB5 HP HPSE HSF2BP IDO1 IER3 IFI27 IFI44L IFITM1 IGF1 IL17RB IL2RA IL2RB IL32 IL37 IL40 IL4I1 INPP5J IPCEF1 IQSEC3 ISG20 ITGAX ITIH5 ITK ITLN1 ITM2A ITM2C ITSN1 KALRN KCNA10 KCNA2 KCNAB1 KCNJ5 KCNN4 KCTD15 KIAA0408 KIF5C KLF10 KLRC1 KLRD1 KLRK1 KRT19 KRT79 LAG3 LAIR2 LAMB1 LBH LEF1 LIME1 LIN7A LPAR3 LPAR5 LRIG1 LRP3 LRP5 LRP8 LTBP2 LTF LYZ MAL MAP6D1 MAPT MARCKS MATK MCOLN2 MEP1A METTL9 MGLL MGST1 MLLT3 MMP12 MMP2 MRC2 MS4A1 MVB12B MYB MYL11 MYLIP MYO7B MYOZ1 NALCN NCOR2 NET1 NFAM1 NIBAN2 NKG7 NLRC3 NMB NNMT NRP2 NYNRIN ODAD3 OLAH OLFM1 OPRK1 OSGIN1 OTOA OTOF OVCH1 OVOL1 P2RY14 P2RY2 P2RY6 P2RY8 P4HA3 PARM1 PAX5 PC PCSK9 PDE1B PDE6G PDGFD PDLIM4 PDPN PERP PGGHG PHKA1 PI3 PID1 PIERCE1 PIGR PIR PKD1L3 PKD2L1 PKDCC PKIB PLA2G7 PLAAT1 PLAAT5 PLAC8 PLB1 PLEK2 PLEKHB1 PLEKHG4 PLPP1 PLTP PLXNB1 PODXL2 PPBP PPP1R3C PRKAR1B PRKCQ PROX1 PRR15L PRR5L PSAT1 PTCH1 PTGDS PTPRCAP PTPRT PTPRU PVRIG PXYLP1 PYHIN1 RAB39B RAB3C RASAL1 RBP1 RCAN2 RDH12 REG4 RGL4 RGPD1 RGS16 RGS18 RGS2 RNASE4 RPS6KA2 RXFP2 S100A3 S100B S100P S1PR1 SAA1 SAA2 SARDH SCGB1A1 SCGB3A1 SECTM1 SELENON SELL SERPINA9 SERPINB3 SGCB SH2D2A SH3RF1 SHISA4 SHROOM3 SIGLEC6 SIRPG SKAP1 SLA2 SLAMF1 SLC19A3 SLC2A6 SLC41A1 SLC44A5 SLC7A11 SLC9A7 SLCO4C1 SLPI SMKR1 SMPDL3A SMPDL3B SNAI2 SNCA SNPH SPAG6 SPOCD1 SPOCK2 SPRY2 SPSB1 SRPX SRRM3 SSBP3 SSMEM1 STAB1 STAMBPL1 SULT1B1 SYNPO SYT14 TC2N TCEA3 TDO2 TDRD3 TDRD6 TDRD9 TEKT2 TENM4 TENT5C TFF3 THBD TIGIT TIPE3 TLE2 TLE6 TM4SF19 TMCC3 TMEM121B TMEM169 TMEM45B TMEM91 TMIGD3 TMPRSS3 TMTC2 TNFAIP6 TNFRSF18 TNFRSF25 TNFRSF4 TNFSF10 TNIP3 TNK1 TNS1 TPD52L1 TPSAB1 TRAF3IP3 TRIB3 TRIM29 TRPC6 TSKU TSPAN13 TSPAN8 TSPAN9 TUBA4B UBASH3A UBD UCHL1 UCK2 VENTX VGLL3 VSNL1 VTN WDR54 WFDC10A WFDC2 WNT5B WWTR1 XCL1 XCL2 XCR1 XYLT1 YPEL4 ZAP70 ZBTB16 ZG16B ZNF469 ZNF681 ZNF683 ZNF703
Column: mmc15.xlsx-S9_DEGs-Gene
Caption: Supplementary material 2

Genes (60): A2M ABCA1 ACKR3 ACSM1 ADAMTS15 ADORA2B AHRR ANGPT2 AOC3 ARID5B ATP6V0D2 CD247 CLIC6 COL14A1 COL23A1 CSF1 CYP1B1 DTNA EEPD1 ELOVL7 ENPP2 FAM20C FBN1 FBXO15 FLT1 GNA14 HOPX IL32 IQSEC3 ITSN1 KALRN LAMB1 LPAR3 LRP5 METTL9 MGLL MLLT3 MVB12B MYB MYO7B NIBAN2 NRP2 OTOF PGGHG PIGR PKD2L1 PRKAR1B RCAN2 S100A3 SARDH SELENON SLC19A3 SPOCD1 TDO2 TENM4 TIPE3 TMEM91 TMIGD3 TNFSF10 TNS1
Column: mmc15.xlsx-S10_Cor_DMP_DEG_BS-Gene
Caption: Supplementary material 2

Genes (147): ADRB2 AGPAT2 AGT AHR ANXA1 APOE APP ARHGAP21 ARNT2 ATP2A2 BCOR BRD2 CALCA CCL2 CCL5 CCR1 CCR2 CD3E CD40LG CEBPA CLCN1 CREB1 CSF1 CSF2 CSF3 CSK CTNNB1 CTSD CTSE CXCL13 DGCR8 DMD DOCK8 DPH5 EBI3 EEF1A2 ERBB2 ERG ESR1 ESR2 F2 F3 FAS FCER1G FCGR1A FGF2 FOS FOXO1 GATA3 GLI2 GPNMB GSK3B GZMB HIC1 HOXA9 HRAS IFNA4 IFNG IL10 IL13 IL15 IL1A IL1B IL2 IL32 IL33 IL6 IL7 INAVA IRAK1 IRF1 IRF8 ITGAL ITGAM KLF2 KRAS KRT17 LIPG LSS MAP3K8 MAPK1 MATK MET NDFIP1 NEUROG1 NFATC2 NFKBIB NLRC5 NPC1 NRG4 OSM PKD1 PPARG PPARGC1B PRKAG3 PRNP PTEN RC3H1 RC3H2 RELN RGS10 RHOJ RIPK2 RXRB SAMSN1 SASH1 SATB1 SDC4 SETDB1 SFTPA1 SIRT1 SMARCA4 SNX17 SOCS6 SORL1 SOX10 SP1 SP3 SPHK2 SPI1 SQSTM1 STAR STAT3 STING1 SYK TBK1 TCF7L2 TCL1A TERT TET2 TG TGFB1 TGM2 TLR4 TNF TNFRSF11A TNFSF11 TP53 TP63 TREM1 TRIM41 TTR UTS2R VEGFA VPS26A WNT5A WT1
Column: mmc15.xlsx-S11_GO_terms-Unnamed_15
Caption: Supplementary material 2

Genes (329): AATF ACVR1C ADA ADAR ADORA2B ADRB2 AGT ANLN ANPEP ANXA1 APOE APP AR ARID3B ASCC1 ATF6 ATP8A2 AURKB AZU1 B3GNT2 B4GALT6 BAX BCL2L1 BCL6 BCOR BMP2 BNIP3L BRCA1 BRD2 BRD4 BTNL2 C1QTNF1 C1QTNF12 CALCA CALCR CASP3 CAV1 CBFB CBL CCDC134 CCL2 CCL3 CCL5 CCN1 CCR1 CCR2 CD160 CD163 CD28 CD4 CD40 CD47 CD8A CD8B CDK5 CDK5R1 CEBPA CEBPB CEBPE CFLAR CHRM4 CHRNA7 CHUK CLCN1 CLEC11A CLU COL1A2 CREB1 CRTAP CRY1 CRY2 CSF1 CSF1R CSF2 CSF3 CSK CSNK1E CST3 CSTB CTBP1 CTSB CTSE CTSG CX3CL1 CYBA DHCR24 DICER1 DMD DOCK8 DOK2 DUSP1 EDN1 EDNRA EEF2K EHF ELF4 ELK1 ELL ENTPD1 EPO EPOR ERBB2 ERG ESR1 ESR2 ETS1 ETS2 F2 F3 FABP4 FANCA FAS FCGR1A FGA FGF2 FGFR4 FLT1 FN1 FOXO1 FOXO4 FOXP3 FYN GAB2 GATA3 GDF15 GFI1 GJC1 GNPTAB GPNMB GPS2 GREM1 GRM5 GSK3B GZMB H1-1 H1-6 H3C14 HCAR2 HGF HNRNPA2B1 HOXA9 HRAS HTR7 ICAM1 IFIT2 IFNG IGF1 IGFBP2 IKBKB IKBKG IKZF1 IL10 IL13 IL15 IL1A IL1B IL2 IL2RG IL3 IL33 IL4 IL6 IL6ST IL7 INSIG1 IRF4 IRF8 ISL1 ITCH ITGA4 ITGAL ITGB3 ITK KITLG KLF2 KLF5 LIPG LPIN1 LRPAP1 LUM LY75 MAP2K1 MAP2K4 MAP2K7 MAP3K8 MAPK1 MAPK12 MAPK13 MATK MECOM MED15 MET MUC2 MYD88 NAAA NAB2 NCF4 NDFIP1 NELFA NFATC2 NFIC NFKB1 NFKB2 NFKBIA NFKBIB NGFR NLRC3 NLRC5 NR3C1 NR4A1 NRP1 NTRK2 NUMBL NXF1 OGA OSM PDE5A PDGFRA PDPK1 PELP1 PF4 PGF PGR PHLPP2 PIAS2 PIM3 PKD1 PLAT PLAU PLG POPDC2 POU2F2 POU4F1 PPARG PPARGC1B PPP3CA PRDM1 PRKCA PRKCB PRKCD PRKCQ PRLR PSEN1 PTEN PTGS2 PTH PTHLH PTPN11 PURA QKI RC3H1 RET RIPK2 RTKN RUNX1 RUNX3 RXRA S100B SAMSN1 SATB1 SCIN SDC4 SELE SELPLG SFTPA1 SH3TC2 SIRT1 SIRT4 SLAMF7 SLC7A11 SMAD4 SMARCA4 SMURF2 SNX17 SOAT1 SOD1 SORL1 SOX10 SP1 SP2 SP3 SPHK2 SPI1 SPP1 SPTBN1 SRC STAT3 STAT4 STAT5B STAT6 TCF7L2 TCL1A TCP1 TGFB1 TGFB2 TGFBR1 TGM2 TIMP1 TIMP3 TNC TNF TNFRSF11A TNFRSF1B TNFRSF9 TNFSF10 TNFSF11 TNFSF14 TOR2A TP53 TP63 TREM2 TRPS1 TTR TXN TYROBP UCHL1 UTS2R VEGFA VHL VPS26A VTN WDTC1 WNT5A WT1 XPA ZBTB7B ZFYVE16 ZNF451 ZNF467
Column: mmc15.xlsx-S11_GO_terms-Upstream_regulators
Caption: Supplementary material 2

Genes (46): ALX1 APC B4GALT5 C1QL1 CDK19 CHMP3 CREB5 CRHBP DCLK1 DIXDC1 EXOC3L1 EXOC7 FGF10 FGF16 FOXC2 FRMPD1 GPS2 HRG ILK JAG2 KLF5 KPNA1 KPNA2 LAMP2 MAP3K9 MARK1 MARK4 MGAT3 OTP PACS1 PDLIM1 PLN POFUT1 POU5F2 PTPN23 RAB9A RAC3 RGS3 RILP RORA RXFP2 S100A4 SPAG9 SPRED1 SPRED2 TGFBR2
Column: mmc15.xlsx-S11_GO_terms-Unnamed_25
Caption: Supplementary material 2

Paper: PMC6710853
